Paper: PMC4445654
Gene lists read by software from the paper's tables and supplementary files (Rummagene). Names were converted to human gene symbols, whatever the organism studied; row order is not kept.

Column: srep10035.nxml--Unnamed_1
Caption: by calculating the average coordination rates of gene sets across data sets within tissues. **Table 2**  ExtRAAS tissue modulesIGF2RMMEHSD11B1AKR1D1ATP6AP2ACE2
Genes (17): KLK1, ACE2, ENPEP, CYP11B2, ACE, ANPEP, DPP3, AKR1C4, CYP17A1, THOP1, HSD11B1, MME, RNPEP, REN, ATP6AP2, GPER1, AGT

Column: srep10035.nxml--Unnamed_3
Caption: by calculating the average coordination rates of gene sets across data sets within tissues. **Table 2**  ExtRAAS tissue modulesIGF2RMMEHSD11B1AKR1D1ATP6AP2ACE2
Genes (8): IGF2R, ANPEP, EGFR, GPER1, MME, AGTR1, ENPEP, ATP6AP2

Column: srep10035.nxml--Unnamed_5
Caption: by calculating the average coordination rates of gene sets across data sets within tissues. **Table 2**  ExtRAAS tissue modulesIGF2RMMEHSD11B1AKR1D1ATP6AP2ACE2
Genes (12): AGTR2, AKR1D1, ACE, AKR1C4, CYP21A2, CYP11B1, HSD11B2, CYP11B2, CYP17A1, KLK1, CYP11A1, MAS1

Column: srep10035.nxml--Unnamed_7
Caption: by calculating the average coordination rates of gene sets across data sets within tissues. **Table 2**  ExtRAAS tissue modulesIGF2RMMEHSD11B1AKR1D1ATP6AP2ACE2
Genes (9): REN, CYP21A2, ACE2, MAS1, AGT, AKR1D1, EGFR, CYP11B2, THOP1

Column: srep10035.nxml--Unnamed_9
Caption: by calculating the average coordination rates of gene sets across data sets within tissues. **Table 2**  ExtRAAS tissue modulesIGF2RMMEHSD11B1AKR1D1ATP6AP2ACE2
Genes (7): HSD11B1, KLK1, CYP11B1, CYP11A1, HSD11B2, LNPEP, PREP

Column: srep10035.nxml--Unnamed_11
Caption: by calculating the average coordination rates of gene sets across data sets within tissues. **Table 2**  ExtRAAS tissue modulesIGF2RMMEHSD11B1AKR1D1ATP6AP2ACE2
Genes (6): IGF2R, HSD11B1, ATP6AP2, MME, AKR1D1, ACE2
